Paper: PMC10166836
Source: Rummagene, which extracts columns of genes from supplementary tables. Genes are given as human symbols even where the study used another organism, and not in the table's order.

Column: Table1.xlsx-Sheet1-Unnamed_1
Genes (185): ABCC9, ACTC1, ACTN2, ACVR1, ACVR2B, ADRA1A, ADRA1B, ADRB1, ADRB2, AGL, AGTR1, AGTR2, AKAP9, ANK2, ANKRD1, BAG3, BMPR2, CACNA1C, CACNA2D1, CASQ2, CAV1, CAV3, CFC1, CHRM2, CITED2, CRELD1, CRIPTO, CRYAB, CSF3R, CSRP3, CTF1, DES, DMD, DOLK, DSC2, DSG2, EDN1, EDNRA, ELN, EMD, ERBB2, EYA4, FITM1, FKRP, FKTN, FLNA, FOXH1, FXN, GATA4, GATA6, GATAD1, GBE1, GDF1, GJA4, GJA5, GJC1, GJC3, GLA, GPD1L, HADHA, HAND1, HAND2, HCN4, HEY2, HFE, HPS1, HSPD1, ILK, IRX1, IRX2, IRX3, IRX4, IRX5, IRX6, ISL1, JAG1, JPH2, JUP, KCNA1, KCNA5, KCND3, KCNE1, KCNE2, KCNE3, KCNH2, KCNJ1, KCNJ11, KCNJ2, KCNJ5, KCNJ8, KCNN3, KCNQ1, KCNQ3, KCNQ4, KRAS, LAMA4, LAMP2, LDB3, LEFTY2, LMNA, MED13L, MEF2C, MTHFD1, MTRR, MYBPC3, MYH11, MYH6, MYH7, MYL2, MYL3, MYO6, MYOCD, MYOT, MYOZ1, MYOZ2, MYPN, NEBL, NEXN, NFATC1, NKX2-5, NNMT, NODAL, NOS3, NOTCH1, NPPA, NPPB, PITX2, PKP2, PLAGL1, PLN, PPP3CA, PPP3CB, PPP3CC, PRKAG2, PRRX1, PSEN1, PSEN2, RANGRF, RBM20, RCAN1, RYR2, SCN1A, SCN1B, SCN3B, SCN4A, SCN4B, SCN5A, SCN9A, SCNN1A, SCNN1B, SCNN1G, SDHA, SGCA, SGCB, SGCD, SGCG, SLC19A1, SNTA1, SYNE1, SYNE2, SYNPO2L, TBX1, TBX20, TBX5, TCAP, TCN2, TGFB3, TLL1, TMEM43, TMPO, TNNC1, TNNI3, TNNT1, TNNT2, TP63, TPM1, TTN, TTR, VCAN, VCL, VEGFA, WT1, ZFHX3, ZFPM2, ZIC3
